Paper: PMC10227963
Gene lists read by software from the paper's tables and supplementary files (Rummagene). Names were converted to human gene symbols, whatever the organism studied; row order is not kept.

Column: 12943_2023_1787_MOESM3_ESM.xlsx-Supplementary_table_S1_primer-Supplementary_table_S1_Primer_sequences
Caption: Total RNA was isolated using the High Pure RNA Isolation Kit (#**1**)  Additional file 3: Supplementary Table S1. Primer sequences
Genes (12): NDUFB4 CYB5B COXFA4 NDUFA1 COX7B COX7C NDUFA8 COX6B1 NDUFAF4 NDUFA11 IGF2BP2 COX16
